Paper: PMC3268380
Gene lists read by software from the paper's tables and supplementary files (Rummagene). Names were converted to human gene symbols, whatever the organism studied; row order is not kept.

Column: fgene-02-00043.pdf-8-Unnamed_0; fgene-02-00043.nxml--Unnamed_0
Caption: Experimental information of the gene markers mapped to SSC17C20orf108CSTF1AURKAC20orf32C20orf43C20orf106BMP7PPP4R1LVAPBC20rf174
Genes (8): VAPB, BMP7, CTSZ, ATP9A, CYP24A1, RAB22A, GNAS, DOK5

Column: fgene-02-00043.pdf-12-Genea; fgene-02-00043.nxml--Gene
Caption: Experimental information of the gene markers mapped to SSC17C20orf108CSTF1AURKAC20orf32C20orf43C20orf106BMP7PPP4R1LVAPBC20rf174
Genes (8): RTF2, CSTF1, BMP7, AURKA, VAPB, CASS4, MIMS2, FAM209A
